Paper: PMC8348933
Source: Rummagene, which extracts columns of genes from supplementary tables. Genes are given as human symbols even where the study used another organism, and not in the table's order.

Column: ijms-22-08153.nxml--Ligands
Caption: genes, suggesting that these two proteins contribute to tumor progression in hypoxic conditions [223] (**Table 1**)  Effect of hypoxia on RAGE ligand levels or RAGE/ligand signalingHMGB1Hepatocellular carcinomaGlioblastomaS100BS100PS100A4Gastric, ovarian cancerS100A7S100A8/A9
Genes (5): HMGB1 S100A4 S100A7 S100B S100P
